Paper: PMC7266272
Gene lists read by software from the paper's tables and supplementary files (Rummagene). Names were converted to human gene symbols, whatever the organism studied; row order is not kept.

Column: MOL2-14-1185-s006.xlsx-Sheet1-Table_S2
Caption: for further analysis. Finally, the tables of the two immunoaffinity enrichments were merged (Table **S2**)  Table S2. PTMScan motifs final dataset used for analysis, including clustering results  Click here for additional data file
Genes (721): ZNF326 PITPNA LIG1 TJP1 GMPR2 SEPTIN6 CEP170B MIB1 ZNF503 POP1 PATJ CD22 AFF4 RETREG3 TRIM21 FKBP4 KIF21A PPP1R16A SEPTIN9 PJA2 NCAPD3 LSM14A LMO7 SETD1B ESD ACSS2 PDAP1 MYH14 ZMYM4 ARL2BP EIF2A BCLAF1 EPS8 LARP1 MYO18A BOD1L1 ANKS1A SMG8 SVIL UBR5 PLEC HSPA9 PRAG1 RABL6 GMPS RASA1 AFDN PRPF31 GRHL2 CTNND1 PWWP2B SUB1 ABCF3 TMEM41B NFIA NAV1 NCOR1 NONO VIPAS39 EPS8L2 CIZ1 NCOA4 SLC2A1 SH3KBP1 CCNH PHRF1 ETS2 FAM53C UPF1 RSF1 ATM RPL18A NT5E PPP2R5A ERF CLASP2 CALU THUMPD1 GPRC5A SYT17 ILK HSPA5 ARHGEF2 LILRB4 PSMD9 EPB41L2 HINT1 ZZEF1 SYNPO PRRC2C SNRNP200 BPTF MAP2 ANKRD12 RAI1 KIF23 SP110 NCOR2 MED20 ACIN1 EPB41 ERBIN GNL1 CLSPN KCTD21 TIGD2 CLINT1 TP53I11 PRKAR2A EP400 FNBP1 C1orf198 SEC16A NUP93 NT5C3A FANCI TONSL DNTTIP2 NUSAP1 PALM3 ICE2 CDCA3 RLIM SART1 KDM4A ZCRB1 MPRIP RPS28 DBN1 TMC7 PARP1 EIF4EBP1 NBEAL1 IRS1 PPFIBP1 ARID1A UBE3A EDC4 GTF3C2 GTPBP4 SSBP2 UBAP2L WDR44 EIF2S1 UCHL3 TTF1 PALM2AKAP2 NUP155 SEPTIN8 PLCE1 CETN2 TP53BP1 PPIA KMT2C ARFGAP2 CDKN2AIP KIFAP3 GTPBP1 FOXJ2 DCK MRPS16 DAXX MIS18BP1 GAB1 RALGPS2 RMI1 NOTCH2 PHF14 ANK3 RPS13 RAPGEF2 POLR2C SEPTIN11 SEPTIN10 SRRM1 VPS26B HMGA1 SAE1 BRCA1 YWHAZ TOE1 KHSRP HSP90AA1 ATXN2L GINS2 BRD7 PLK2 PPP2R5E ZC3H4 CAPN1 LSM8 SMARCA4 IRAK4 DEF6 IRS2 PKP2 RB1 CDKN1A RO60 SACK1H NOL8 PDS5A FAM120C ZC3H6 DVL1 CPD FMNL2 CDK13 SEPTIN7 LAMTOR1 ZFR ANXA2 SACK1D MRE11 RNF213 LMNB1 ARAF CDKN1B CEP170 FRMD4A MAPK13 PPP1R7 DOCK9 ZC3H7A RESF1 TANC2 MTDH C6orf141 CDH2 RBM15 TIMM44 LOXL2 RASAL2 CWC27 LEMD3 PTPN14 SLC12A7 WDFY3 HUWE1 ANKRD35 ANXA1 TIGAR MORC2 MYO9A CCDC50 ARHGDIB SQSTM1 RBM33 MDP1 TCEAL3 PAFAH1B2 POF1B OGFR SETX SP100 TXLNA HP1BP3 RREB1 PLCH1 RPS6 BCAR1 PHF6 TXNIP GPATCH8 PRRC2B TOPBP1 SHPRH NSMCE3 FAM13A ZC3HAV1 PPP4R3A EEF1G ACTN4 FARSA RAPGEF6 THAP4 CDC5L COPB1 RANBP2 CHTF18 CNN2 MYSM1 ZNF318 SAV1 CCDC86 LUZP1 POLR3E TFPT ASPSCR1 WNK1 PPP1R12C YAF2 ABCF1 EFR3A MYLIP LAMTOR5 ATXN10 PRPF8 NSUN2 IWS1 COBL RILPL1 DSP CNOT12 PKP4 PLEKHA5 SLK KATNA1 FANCA NKTR EYA3 PAK6 MET SMC5 KIAA0319L RECQL MARK2 UBN2 GSTO1 LRCH1 RTF1 GCLC C12orf43 RAI14 RACGAP1 CAST THEM6 PJA1 RB1CC1 FAM120A OPTN HSP90B1 CNOT2 ELAVL1 ATXN1L KAT5 ABRAXAS1 ZNF185 KIF14 BICD2 DNMBP CCAR1 IMMT SIRT1 PML GAPVD1 ROCK1 CEP162 SPC24 ACTR8 XRN2 DUSP12 ZFC3H1 ANXA3 NAV3 BAP1 SLU7 RAB11FIP4 HNRNPU DHX9 H2AX PHB1 XIAP TMEM245 PACS1 NFRKB TRIO TLN1 ZNF609 PPM1G ARID4B ORC6 AQR CWC15 KDM2A PGRMC2 CENPL AMN1 NUP210 SSBP3 EIF4G2 LZTS2 MGA ZC3HAV1L DNAJC30 MBD1 LPIN1 MFAP1 SYNCRIP CEP44 ZFYVE1 CTNNA1 SMARCAD1 PRP4K BLOC1S3 PHGDH SCAF11 SRSF3 RGS8 UBE2T MICAL3 KNOP1 UBE4B CTDSPL2 MYH10 TJP2 DOCK7 UBA2 CIC POC5 U2AF1 DLGAP5 CASP8 NCOA1 AEBP2 PHB2 HECTD1 ARHGAP21 HMMR RBBP8 CGN OBI1 ORC1 TACC1 TIPIN PURA FAM177A1 SERBP1 CRYBG1 MARCKSL1 TRIM25 YBX1 UACA C22orf15 HSP90AB1 RNF169 LCP1 FBXW7 SON CUX1 HEXIM2 GINS3 ZBTB1 TUT1 WDHD1 PKP3 ATP5PO OXSR1 MAP1B R3HDM1 EIF3B TASP1 CC2D1B MFSD6 NUP107 AHCTF1 DHCR7 HNRNPUL1 TAF15 HID1 POMP RBL1 TLK1 CCNC PRKCD ITGA1 NUFIP2 LSM7 SETD2 FRS2 TAOK3 PDXDC1 STK3 CREBBP SACK1B CTBP1 EHMT2 NUCKS1 MAML1 ATP11C FAN1 SMC1A SRRM2 ATP2B1 MAD2L1BP TCOF1 FAM169A SCAMP4 RECQL5 SETD5 METTL16 ARIH2 HSPA8 RPP38 CHD8 FUNDC2 TROAP NDC80 EMD RBL2 EXOC1 KMT2A WDR48 PCNP PPFIA1 SF3B5 PWP2 CNN3 SH2D3A CDK9 ZBTB10 PHF8 KRI1 ATAD2 SMARCA2 UBXN1 SLFN5 CHD4 WWP2 HSPA4 KIF4A NSMCE2 MYBBP1A RBM10 ARFGEF2 SPAG9 PKM TAF11 NSD2 RSBN1L KAT7 SYPL1 RYBP POGZ EXOC4 MARK3 FAM91A1 USP5 LRBA NBN PUS10 LRIF1 MAF1 KLHL12 TAGLN2 SNX17 CCT3 TANK MEF2C KDM3B SHROOM3 TRPM7 UTP14A MICAL2 ELOA ANKIB1 RBM14 SART3 NHSL3 NBEAL2 PELP1 RPL11 STRN3 TCF20 BRPF1 UBP1 MLPH KANSL2 TMEM201 GAPDH APMAP ARHGEF40 RHEB USP54 RAPH1 MSN UIMC1 NARS1 PCMTD2 TBL1XR1 DIAPH1 ZRANB2 RAN NKAP ZNF451 CRACDL HTATSF1 APLF CCDC43 RABEP2 THAP12 TLK2 RAD50 CDC42EP3 CLASP1 ARHGEF12 CRTC1 TPX2 NUMA1 EHBP1L1 PCM1 CTDP1 PLCL2 CCSER2 DAP3 NOL7 ZMYM3 HIC2 FKBP5 MAP4K4 KIRREL1 MEX3C CARMIL1 BBX ATRN PSMD2 RAD54L MCM3 OSBPL11 MSH2 HNRNPK SMG1 TFAM SLC4A1AP SPATS2L GTF3C1 CTTN PRDM10 SPTBN1 KIF13B MDC1 EXPH5 SYTL1 AAK1 EEPD1 ARHGAP18 PPP1R12A LASP1 MISP PAPOLA ALDOC BLTP3B RFWD3 NUP98 LIPE ZBTB2 GIPC1 CCDC124 CSNK1D RAD9A RPL4 TMCO5A ZNF407 XRCC5 SMG6 NUDC PPP4R2 SH3PXD2A GPS1 TPD52L2 CEP152 PHAX LMNA KMT2D TPD52 TOR1AIP1 REXO1 DOCK1 SMCHD1 B3GNT2 TMPO PPME1 CHEK1 ENAH SUN2 RNASEH2A GPLD1 CARD19 UPF3B SF3B1 ZC3H18 TNFAIP3 MED1 NIFK DCTN1 POLR1A MYOF AHNAK UBXN7 RIF1 WDR12 CENPT WAPL USP37 PXN SMCR8 NEB PRKDC AP1M1 UBR7 DCP1A CKS1B CACTIN BCL9 NLRP12 DISP2 PRPF38B CEP164 CD44 SPEN EIF4B EPHA1 STEAP1 STK4 VDAC2 OSBPL8 TCF12 RUVBL2 PMS2 KIF9 SMC3

Column: MOL2-14-1185-s005.xlsx-PIKK_peptides-Unnamed_3
Caption: FASTA dataset UP000005640 (both canonical and additional sequences). The two ‘modification‐specific’ output tables (Table **S1**)  Table S1. MaxQuant and Perseus results for the two immunoaffinity experiments  Click here for additional data file
Genes (627): EPN3 RNF213 CLNS1A EPB41L2 VIPAS39 ELAC2 TLN1 LRCH4 TAF15 RIF1 PRPF38B SMG1 PAH TNFSF14 FEZF2 PJA2 PPP1R12A EYA3 BRD7 PPFIA1 PRAG1 PLEKHF1 KRT18 MARK3 YAF2 OXSR1 RBM15 DDHD1 NKTR SACK1H ARHGAP1 EIF4EBP1 SYNCRIP TAF5 FAM120C REXO1 LSG1 ADD3 UBN2 CNOT2 WDFY3 CDK12 ZNF280C HMGA1 GAPVD1 RABGAP1L ZNF792 SMARCA4 CTNND1 PDAP1 PRDM10 NUP93 MSL1 MAP4K4 ZDHHC5 GLCCI1 CCDC27 SP100 FKBP4 ZMYM4 POLR2C CEP85L MARCKSL1 SNX29 PPP2R5A CEP164 FANCA SURF6 NUMB DCK COX4I2 NPM1 MED20 PKP2 C1orf94 KIF9 INPP5F BCL9 MTOR PTPRQ GINS3 ZC3HC1 ARL2BP NEDD4L RPP38 SEPTIN6 OSBPL11 MYO18A DAXX LPIN1 CTBP1 CNN2 CLASP1 DENND4A SEC16A GPATCH8 UBXN7 ARFGEF2 MAD2L1BP PNPO MYOF CLASP2 CTTN H2AX ATM PAPOLA C2CD5 FAN1 SDR9C7 USP37 MPRIP SMCHD1 SMG8 MAP1B ATF4 SOCS5 HSPA4 FUNDC2 SHPRH PALM3 MSH3 RPS28 CRTC1 PPAN YAP1 RALGAPA1 TDRD12 MYH10 GPRC5A ARID1A RMI1 SUPT5H ZC3H18 BRWD1 HIVEP2 BOD1L1 SAE1 ZCCHC12 PHLDB1 SEPTIN11 GTF2I LAMTOR5 ROCK1 GTF3C1 NCOA5 CASP8 PCM1 MXRA8 LUZP1 UCKL1 SLU7 PPP4R3A BAIAP2L1 MED19 TOPBP1 BLTP3B KIF23 TP53I11 CNNM3 RO60 WNK1 DSP GTF2F1 SPAG5 MACC1 PABIR1 NEB NCOR1 RPS6 SACK1B TP53BP1 AXL DBN1 GRAMD2B CTNNA1 ICE2 ZC3HAV1 SEPTIN10 CNN3 MSH2 TJP1 SH3KBP1 EIF4B ZZEF1 MMRN1 WDR48 WDR76 UPF1 SLK MYO5B SH2D3A PDS5A CRACDL EDC4 PLEC EIF4G2 MRTFB ZNF326 SMG9 ZBTB21 RICTOR PAICS PUS10 HID1 ANKRD35 TTN TTF1 C1orf116 SLC4A1AP SCAF11 CSNK1D TAF11 PARP1 UBE3A CD22 MAML1 TOR1AIP1 KRI1 BRD8 KAT5 NUMA1 ANKIB1 NBEAL1 SMARCA2 ACSS2 KANSL2 ZC3HAV1L ARHGAP21 ZFHX3 SMARCE1 PLIN4 SETD2 ABLIM1 CCNC POF1B HOMER1 TBL1XR1 PXN GNPNAT1 CUX1 NUSAP1 CDKN2AIP SMCR8 ZNF451 SH3PXD2A EP300 U2AF1 GSK3B KIF13A CABIN1 METTL1 PHRF1 DDB1 SIPA1L3 SLC2A1 TSC22D4 SEMA4D SPATS2L HSP90AA1 LMO7 AAK1 USP24 C12orf43 HTATSF1 AOAH POP1 PAFAH1B2 DERA GPLD1 CNOT12 HUWE1 ARHGEF11 RABEP2 RAPGEF1 ZFC3H1 VPS26B DIAPH1 XRN2 NBN SQSTM1 TRIM21 PRRC2B UBAP2L MRE11 SETX INTS5 RNF169 NSMCE2 RB1CC1 EPB41 GFPT1 UBE2O PDXDC1 NFRKB SF3B5 RBBP8 KAT6A BPTF KDM2A TCF12 PPP1R16A NIFK SSC5D ATXN2L DNMBP FOXL2 AFF4 PMEL OR2L2 SPAG9 CDH2 ABI2 AFDN CWC27 AATF TOX4 BBX AEBP2 DNTTIP2 MET CCDC120 FARP1 SARNP UBR7 PEX1 IPO5 HSPA8 EPS8 NCOA7 ATP11C TCOF1 PRKD1 CDKN1B LARP1 TPD52 RADIL SRSF9 THAP12 TXNIP TJP2 CENPL USP28 TRIM25 RNASEH2A ITGB1BP1 ZBTB10 DAP3 MAP3K3 FAM53C ARFGAP2 WAPL KAT7 ATAD2 SRRM1 HECTD1 SLX4 ZBTB2 SEPTIN8 ITGA1 NDUFS7 AKT1S1 SNRNP200 R3HDM1 ATXN10 MAF1 ACTR8 HINT1 BEND3 RAD9A EIF4H C1orf198 GPBP1L1 ALDOC DOCK1 MAP3K10 RBBP5 PACS1 BCAR1 NCOA4 TIMM44 BNIP3L TCEAL3 IKZF2 TXLNA DNAH14 XIAP MIB1 CITED1 TANC2 SRSF6 KLHL12 FANCD2 ACTN4 MARK2 FKBP5 NMNAT3 PPIA DEF6 ARL6IP4 SMARCAD1 KIF13B RPS3 UACA TLK2 PRP4K FARSA WDHD1 ATP5PO HNRNPU TAOK3 CTDSPL2 PPME1 CANX CLSPN DDX5 ATOSA TMEM209 NFIA SEC14L1 OPTN GINS2 PMS2 CHD4 SETD5 SART3 HIC2 POLR3E SUN2 ZAN RAPGEF6 PKP3 MAP2K3 PTPN14 BCLAF1 NUCKS1 LILRB4 STEAP1 TM7SF3 ASXL2 RPS7 PSMD9 NRAP TUT1 CEP152 FOXJ2 RAI14 WDR91 DGAT2L6 PPM1G SUPT6H ADNP RGS8 KATNA1 SART1 SMC5 CEP170 ZNF226 LZTS2 TNS3 ANKRD12 RILPL1 ABCF1 ZBTB35 PKIA B9D1 LIPE AP5B1 FAM120A COMT PBRM1 LMNA ARHGAP5 RANBP2 ZNF407 DOCK7 RBM10 PABPN1 OBI1 PTPN13 PPP1R7 ALKBH5 TPD52L2 SYNPO2 CAST DUSP12 RBBP6 YWHAZ ZMYND8 THAP4 UIMC1 CTNNB1 ZNF609 RAD50 METTL16 THUMPD1 AUTS2 UBA2 RASAL2 RPF2 PHF6 MYO9A NSMCE3 KDM3B ANLN UTP14A TRIM48 FANCI CHRM1 RPS13 PHLDB2 NCOA1 ORC6 TNFAIP3 HP1BP3 ADAM9 PCNP TMC7 ZNF585B B3GNT2 UBE4B SMC1A ARHGEF12 BRCA1 CD44 NHSL3 DISP2 FAM169A HNRNPK RAPGEF2 TECPR1 MYBBP1A SCAF1 XRCC5 APLF CRTC2 ATP6V1C2 SUPT3H ITGB4 MTDH PHF14 CGN KHSRP ACIN1 PPP2R5E GPS1 DNAJC22 MATR3 JPT1 SLC25A30 BAP1 SVIL ANK3 REPS1 NDC80 LSM14A LMNB1 RESF1 SPTBN1 CDK9 TMPO CHTF18 NT5C3A FAT4 PNISR ENAH ARHGEF10 FAM47E PSMD2 NCAPD3 MCM3 PRPF8 CDC42EP3 FBXW7 CREBBP CHEK1 DSC2 SAMD4B G3BP1 MED1 POLQ PI4KB OGFR NME8 SMC3 COBL CALU CATSPERQ PRKAR2A SRRM2 LAMA1 EIF3A HPS3 NOL7 LASP1 NBEAL2 NSD2 DMD DDX17 SFSWAP GCLC ZRANB2 ATN1 RFWD3 MDC1 ERBIN RAB11FIP1 CCDC86 ETS2 SP1 TNFAIP2 PHAX FBXO15 RSF1 EXOC1 ZNF397 ADAR GAB1 MINK1 KDM4A NUFIP2 RECQL TFAM DOCK9 CDK13 LRBA HSP90AB1 CARMIL1

Column: MOL2-14-1185-s005.xlsx-PIKK_phosphosites-Gene_names
Genes (875): PPME1 ATP2B2 MMRN1 TIA1 DBN1 CCDC120 TDP1 ZNF397 NEDD4L SAE1 MARK2 SH3PXD2A GIT1 SDR9C7 ADAR PPP2R5A LARP1 LAMA1 TAF5 PTPRQ SACK1H TJP1 MSH2 TP53BP1 ADAT1 PNPO PTPRS KRT7 MIA3 PPP1R7 ARHGAP39 ARHGAP21 MED1 GLO1 MSL1 POLR2C DUSP12 HIC2 UPF1 RAPGEF2 SMCHD1 TJP2 ZZEF1 TMPO EIF4EBP1 TAB2 ADD3 ZCRB1 TASP1 CCDC27 CTR9 SCNN1A ZBTB21 HK2 DSP USP37 SHTN1 UACA CITED1 PABPN1 MGAT1 FAM111A PRKDC DCK CLASRP PRAG1 PPP2R2C RILPL1 NCOA4 LZTS2 RPS28 BCLAF1 RSF1 IKZF2 TRIM10 SLX4 KAT7 ATOSA UBE4B COMT MAGED2 NMNAT3 H2AX UPK3A YBX1 SACK1B SETD2 PACS1 HSPA8 DAP3 ZNF609 BCAR1 TIAM1 AKT1S1 DNMBP MED19 MYOF RBM14 GRAMD2B B3GNT2 UCHL3 NUP93 TXNIP ABLIM1 DSC2 NOL7 CDC42EP3 GCLC HUWE1 ARFGEF2 ENAH ATXN10 RO60 NPM1 FANCD2 FRYL OPTN COX4I2 TNFAIP3 WDR76 DISP2 TPCN1 MAP1B VIM ARFGAP2 FYB1 NFIA AFDN SEMG1 RBBP5 SIRT4 PAFAH1B2 RAPGEF6 SNRNP200 SMOX FAM120A DIAPH1 MET WAPL NUP210L TMEM87A SQSTM1 EPHA7 ANKS1A TTF1 ABCF1 SHPRH PSMD9 PKP2 RAD51AP1 LPIN1 RALGAPA1 MINK1 VPS26B TNRC6A PJA2 XRCC5 RABEP2 FLG THUMPD1 TMEM253 FOXJ2 SAP30BP CPAP GALNT13 LSG1 TPD52 NRAP B9D1 GPATCH8 RPF2 TTN SLC9A3 ITPR1 PDXDC1 PBRM1 GOLGA8H KCNH2 TBL1XR1 PXN OSBPL11 SLK CDC23 TCF12 FANCA PES1 UHRF1 DMGDH MANEA HSP90AA1 CNOT2 FUNDC2 SAMD4B DNAH14 CEP170 NBN DAXX AK8 MPRIP DENND4A FLNA ZCCHC12 TRIM21 FILIP1 FKBP4 GINS2 SMC1A RNF213 GAPVD1 ZNF85 RMI1 HMGA1 SLC25A30 RPS7 SART1 U2AF1 KRT8 IBTK MMP2 ST8SIA4 KIF23 BRCA1 NBEA DEAF1 REPS2 MEN1 FTSJ3 HSP90AB1 XRN2 HP1BP3 TUT1 ANKRD30A CDKN2AIP GMPR2 ADGRG3 CFAP100 NDUFS7 RPS13 TOPBP1 GABRR1 LIMCH1 WWTR1 ZC3H18 EPB41L2 TAF11 EIF4B MRE11 PTPN13 KDM2A AXL SUPT3H RPP38 PIK3C2B NT5C3A ARL2BP CRTC2 PPP1R16A ZNF451 WDFY3 RFT1 TAF15 C12orf43 BCL9 VCPIP1 TRIM25 KDM3B SFSWAP FAM47E CCAR2 MYCBP2 HAUS8 BLTP3B SCAF11 PTGES3 PSMD2 DNAH3 NCOA5 FXR1 LASP1 HINT1 RNF169 CNN3 FOXL2 SP1 TET1 SIPA1L1 LMNB1 KDM4A APLF SYCP2 ZBTB35 TOR1AIP1 CTNNB1 NYNRIN CALCR KRT19 DNAJC19 SPATS2L PRRC2B SUN2 MYO18A UNC80 SVIL NSMCE3 CANX TPGS2 POMGNT2 KAT2A SYNCRIP FERMT2 UBN2 DOK5 SF3B5 TXLNA ATXN3 DDX17 ORC6 MDC1 PBX2 RNASEH2A TATDN1 ATF4 ANK3 GTF2F1 KRT26 CRACDL CEP152 SDAD1 MCM3 ALKBH5 BCL2L1 NEB CLASP1 SP100 SRGAP3 ARHGEF3 MARK3 TSSK4 OBI1 LCA5 NDC80 C1orf94 SRSF6 GSK3B SLU7 ZGRF1 PRPF38B VIPAS39 MTDH NUMA1 PRKAR2A INTS5 MEGF8 CLXN MAD2L1BP RBM10 G3BP1 ZC3HAV1L TRPM7 CAND1 PPP1R12A LIFR NME8 UCKL1 CENPL RALY KHSRP EYA3 YAF2 EFCAB8 APPBP2 LIPE TPD52L2 HPS3 ASXL2 UBA2 PPIA POLQ NCOR2 OTOF C1orf198 UNC5A AUTS2 ANKRD35 ATAD2 SOCS5 ANLN PHLDB1 GPS1 RAPGEF1 NFATC1 NUP155 NIFK SMC3 UBR7 CD22 CNNM3 USP28 NUSAP1 TNFAIP2 WDR91 CDKN1B GGCX ARID1A CRTC1 GTF2I COMMD3-BMI1 ZNF585B CAST GTF3C1 F10 SMARCA4 SPAG5 RAB11FIP1 SIPA1L3 RB1CC1 ZRANB2 DNAJC22 ARHGEF6 ST3GAL6 BOD1L1 MIB1 C2CD5 BRCA2 TSC22D4 AMDHD1 PRP4K IQCC ARHGEF11 PDS5A KAT6A EPB41 BLTP1 FAT4 DMD ZNF407 PMEL SMG9 EIF4H MACC1 AP5B1 TCOF1 SH3KBP1 RICTOR EPN3 RAD50 DNAJC30 PRPF8 SMC5 SMARCA2 LUZP1 AEBP2 HSP90B1 IGSF5 CABIN1 SURF6 EIF4G2 GAB1 DICER1 LILRB4 NCR1 STAT4 CDH2 SNX29 GPLD1 HNRNPU LGALS8 FANCI NCOA7 PML APOB PABIR1 GNLY FAM53C CHTF18 R3HDM1 SARNP RBBP8 ZC3H14 RPS6 TTC28 RANBP2 TCEAL3 MXRA8 CEP85L LMNA PAPOLA FEZF2 RECQL GPRC5A ZNF740 CLNS1A ZBTB2 SYNE3 CHD4 MAP3K3 GUCY1A2 KIF13B ZMYM4 ULK2 ZBTB14 LAMTOR5 SCGB1D1 IRGC DNTTIP2 PRKD1 HCFC1 UBR4 SSX2IP ATP5PO SUPT6H TECPR1 NUMB BEND3 CTNNA1 ATM PPM1G IPO5 PPP4R3A LRCH4 UBXN7 EHMT1 TTBK2 USP24 ZC3HAV1 FN1 KIT TSEN34 EP300 FBXW7 DDR2 REV3L FARSA SLC12A6 ZFHX3 TMC7 TNS3 SPAG9 SRSF9 ZNF280C POLR2A AP3D1 RIF1 INPP5F NIN TNFSF14 FBXO15 TM7SF3 CATSPERQ ALS2 SPATA2 CNOT12 SPEN RPS6KL1 TRAF6 POMP PRDM10 PLEKHF1 NHS TMEM209 SMG1 ZNF326 CROT RAI14 TRIP11 PPP2R5E AP1B1 SRRM1 TAGLN2 YY1AP1 CLASP2 HOMER1 ACTR8 HID1 MSH3 HOXA13 NBEAL1 SMG8 NBEAL2 REXO1 GINS3 SH2D3A ARL6IP4 MAP3K10 GREB1 TACC3 ADNP REPS1 NUFIP2 ZMYND8 BRD8 ICE2 SSC5D CWC27 STEAP1 PON2 PCM1 PTDSS1 CTDSPL2 CTBP1 AOAH ATXN2L MED20 ERBIN DERA PCLO SEMA4D ADD2 PCNP GLCCI1 FKBP5 PRXL2A MAML1 UBE3A PALM3 OGFR MYO9A USP13 SART3 ITGB4 CTTN MYBBP1A CREBBP CDK12 KIF13A PUS10 EIF3A PTPRK PHRF1 CARMIL1 GABARAPL2 NCAPD3 MAP4K4 SEC14L1 KRT18 ZNF512B CCDC86 TUBB3 PHLDB2 PKP3 POLRMT NHSL3 CDK9 BCKDHA SETD5 PAICS TANGO6 MRTFB TDRD12 ARID2 OTOP2 CUX1 ZNF462 DOCK9 PHF14 BPTF PDP2 KAT5 ANKRD12 SYNPO2 KIF9 ITGB3BP ZAN TAOK3 CGN CEP164 ATRN LRBA ACTR3 MATR3 NKTR BRWD1 HSPA4 CDH20 LSM14A RALBP1 DROSHA PNISR PDAP1 METTL16 DHRS7 DGAT2L6 DDB1 SRRM2 MYO19 TP53I11 HIPK3 NDRG1 RPS3 SETX EPS8 FAN1 NCOA1 ACTN4 WDR19 CHEK1 SUPT5H PPFIA1 BLTP3A CDK13 BRIP1 BNIP3L NCOR1 RESF1 HIVEP1 WDHD1 SMARCE1 AFF4 SEZ6 SUN3 PMS2 ARHGAP5 AAK1 CD44 KLHL12 ZFP91 FARP1 RBBP6 BAIAP2L1 RBPJL ELAC2 WDR48 NES DOCK1 AATF POLR3E ZNF792 RFWD3 TLN1 PARP1 PTPN14 FAM169A DEF6 SLC2A1 CHRM1 EDC4 METTL1 UIMC1 PHF6 SEC16A CLSPN CNN2 UBE2O RAB3IP TANK RAD9A LMO7 ZFC3H1 ITGA1 OR2L2 HECTD1 SAMTOR ATP6V1C2 TFAM SPTBN1 ALDOC COBL ACSS2 AHNAK2 ZNF568 PPAN ZC3HC1 MTOR TIMM44 ZRANB3 ARHGAP1 YAP1 KRI1 SLC4A1AP PWWP2A BAP1 HIVEP2 PLIN4 NEFM NSMCE2 ARHGEF12 CSNK1D SBNO1 ZNF226 TANC2 HNRNPK ZNF592 WNK1 RMDN1 ZDHHC5 JPT1 ARHGEF10 NFRKB USP4 PEX1 C1QTNF4 ROCK1 ASH1L GFPT1 UTP14A NUCKS1 RABGAP1L DDX5 TYRO3 ETS2 ABI2 ITGB1BP1 ZC3H11A SCAF1 ANKS4B XIAP PI4KB NTRK3 SRGAP1 TRIM48 CASP8 CALU POP1 HTATSF1 MAP2K3 CTNND1 TEX14 PLEC CCNC NSD2 FAM120C NRIP1 TBC1D8 PHAX MARCKSL1 POF1B BRD7 ZBTB10 UBAP2L SMCR8 TMPRSS13 ACIN1 MYO5B BBX KATNA1 RASAL2 PKIA PAH ATP11C RGS8 SSH3 SMARCAD1 GPBP1L1 LRIF1 THAP12 NEDD8-MDP1 MAF1 RBM15 YWHAZ TOX4 ELMO1 DSC3 RADIL LRRC40 HADH JHY ATN1 MYH10 TIMCC ANKIB1 GNPNAT1 ARIH2 ADAM9 C1orf116 TLK2 XRCC2 RYR1 OXSR1 KANSL2 DDX60 DOCK7 DDHD1 THAP4 EXOC1 NUP153

Column: MOL2-14-1185-s005.xlsx-Atypical_peptides-Unnamed_3
Genes (870): RALY LRCH1 CALCOCO1 TMEM41B NCOA1 PALLD PWWP2B SYNRG SART1 PAK4 AATF ZC3HAV1 ZNF45 PRXL2A RSF1 NUDT17 UBXN1 EIF4G2 TACC1 XRN2 GPRC5A HNRNPK CAMK2G PJA1 GPAM RAN FMR1 AP3B1 TANC2 FLNB DEF6 AAK1 AMH AMN1 ATP5F1C ZNF397 ATXN1L FMNL1 EPHA1 IFT122 PHLDB1 MFSD6 BCLAF1 NHSL3 RPS13 STEAP1 LARP1 NIFK RB1CC1 SEMA6D ELAVL1 YKT6 TGS1 ERAP2 LUZP1 PGRMC1 RAD50 SLC9A8 USP54 AFDN ICE1 LSM14A PAK6 CACTIN ERBIN RAI1 GTF3C1 UCHL3 SLK SPTBN1 EFR3A USP5 PCM1 AQR TJP1 DSP ZC3HAV1L CRTC1 ACSS2 ARAP1 RASAL2 GBF1 GTF3C2 DRD2 LRRC9 UBP1 ARHGEF40 VDAC2 RABL6 MEX3C FHOD1 RNF169 CLASP1 C22orf15 NBEAL2 EHMT2 PRRC2B DNMBP KIF14 CTDP1 PDCD5 GAPDH AHCTF1 CCNC ZC3H14 NUP107 LMO7 PLCE1 RTL9 SEC16A ZC3H13 JMJD1C SMARCA2 PRPF38B LAMTOR5 NOP56 SH3KBP1 CC2D1B WSCD1 HMGA1 PHLDB2 ZBTB21 DHCR7 MYO9A PRKCA PLEKHA2 ZNF592 SMG8 ASPSCR1 MEF2C HNRNPU ARFGEF2 PCNP TXNIP HUWE1 HSP90B1 ADAM9 PCMTD2 EXOC1 WDHD1 FUNDC2 SLC12A7 FOXJ2 PRPF40A ATG16L1 MRPS16 SUPT6H ARIH2 CPD EEF1D TIPIN NUMA1 SVIL FAM131B NOL8 MYO18A TAF11 ZMYM4 C6orf141 KHSRP RBL1 OSBPL11 TLK2 RMI1 CTDSPL2 DUSP12 ING5 ANLN IRS1 PDLIM1 KDM2A ILK FAM120A RNASEH2A FANCI PPP4R2 NUP210 KIF21A GCLC DOCK6 MISP RFWD3 UBE2T NBEAL1 RAB8B FXR1 EIF2S1 CFAP69 KCTD21 PHF6 ARID1A CGN NCOR2 EEF2K ZC3H15 POU2F1 PGRMC2 IRAK4 NKAP USP53 KIF4A SUPT5H THRAP3 RSBN1L UPF3B RHEB SERBP1 CDK18 FMNL2 ZC3H18 CARMIL1 ZBTB38 TANK RECQL5 PDPK1 SHPRH DNAJC30 BRD8 ATRN ANKEF1 TASOR PPP1R12A TMCO5A PLEC DOK7 ARL6IP4 VPS18 CHMP2B TFAM C12orf43 DDX59 EEF1G TMC8 ZNF687 DNAJC5 SMG6 PNKP CTTN TBC1D23 MINK1 UGT8 PPP1R16A ATRX PPFIA1 PTPRK ANKS1A NRXN3 MTR SH3D19 CLOCK STRN3 ZNF503 CEP170 UBR5 SPC24 PITPNA NKTR AMOT RYR2 ANK3 AHNAK ABLIM1 TRA2B EPB41L2 FARSA S100A11 KAT5 ZFYVE1 BAP1 CAST MARCKSL1 KNOP1 RETREG3 KCNH8 ZZEF1 SMARCAD1 SUN2 TOP2A SPAG17 SMC3 KIFAP3 ITGA3 POC5 PLK2 TUT1 APLP2 LRBA DNTTIP2 CABIN1 RFX5 SF3B2 IMMT POLR3E TSC22D1 PARP1 NSMCE3 GEMIN4 WAPL CDH2 NAV2 ANAPC1 SRRM1 ARHGEF19 CKS1B ANXA1 CUX1 CAPN2 MBD1 TRPM7 PHAX RNF139 WDR3 SORT1 RBM33 EPS8L2 NT5E SNX3 OPTN PHB1 TRRAP PRPF31 PRG4 GPATCH2L UACA DOCK7 CILK1 GAPVD1 CEP162 SYTL1 PHF8 MYH9 TPD52L2 ANKS4B GRHL2 MAPK1 MFAP1 RUVBL2 NUP98 SNX2 BRCA1 CNN2 ABRAXAS1 PKP3 MIER1 RIF1 SPATS2L VDAC3 HNRNPUL1 SNX1 ATOSA ENAH LRRC70 CCDC124 ZCRB1 ANKIB1 NEUROD4 FCHSD1 DDX55 NPM1 ANKRD12 CENPT CDKN1A ARHGAP5 SP100 MORC2 ZFYVE19 SMC5 RAPGEF6 PWP2 CCDC43 BLTP3A DAP3 RBM14 TRIO NAV1 TONSL BRD7 KIAA0319L MCM2 ARFGAP2 WWP2 PHB2 MARK4 SQOR TPMT KLHL12 LASP1 CCAR1 PML ZNF24 ABCF3 UTP14A PLEKHA5 HMMR ARAF RPGRIP1 ARHGAP21 DNAJB7 KMT2A ZFR PHC2 EIF4B ARID4B WDR44 LMTK2 MDC1 PRP4K LRCH4 ZRANB2 CCNH HERC1 TFPT HSPA5 MARVELD3 KRT18 PRRC2C ACTBL2 RPS6 SH3PXD2A SEPTIN9 NUFIP2 COPZ1 DOP1A DAPK3 IWS1 CDC42EP3 CAAP1 PCYT2 SPEN CDK9 ANXA3 SRSF1 LIPE DDX1 MPHOSPH8 DUSP11 DAXX CIZ1 RABEP2 YAF2 RAB11FIP4 TRIM21 BAZ1A KHDRBS2 EXOSC8 PELP1 RANBP2 MICAL3 TOE1 PPP1R12B UQCRC1 RAPGEF2 CETN2 SEPTIN10 CHAF1B PRPF8 SOCS6 DMXL1 SIRT1 PRDM10 ARHGEF2 ZNF763 TP53BP2 XRCC5 ORC1 MICAL2 PBRM1 PRPF6 LSM8 DCTN1 SAV1 EIF3B NCAPD3 CDK1 AP3B2 MAP2 THEM6 BOD1L1 PSMC5 LMNB1 SETD2 DHX9 NUP155 GTPBP4 MAG CCT3 PAPOLA CHD4 RBM12B ANXA5 TIGAR UBR4 GSTO1 MLPH HYPK EPB41 MAPK3 SQSTM1 CLASP2 RALGPS2 ESD PTPN21 MARK2 MDP1 TCF20 TJP3 UBA2 HSPA8 LPIN1 EIF2A TTLL6 FAT4 TIMM44 TOPBP1 SACK1H AFAP1 BLOC1S3 MSN FAM13A PHC3 CHTF18 PLAGL1 PPP1R12C SF3B5 THUMPD1 CDC42BPB HEXIM2 GTPBP1 CDCA3 CLINT1 SYPL1 WDR7 SRSF3 BLTP3B EHBP1L1 EPS8 ZFC3H1 GNL1 KIF23 B4GALT7 BICD2 CDC5L MED20 YWHAZ MGA TLK1 CEP164 LOXL2 CWC15 MCM3 KANSL2 KMT2D DAZAP1 TAF6 RBL2 RACGAP1 TAF15 NRBP1 KIRREL1 SNX17 ZNF282 SF3B1 ACTR8 MAPK13 HIVEP1 PLEKHA3 ZMYM3 CHD8 EXPH5 TFG POMP DISP2 FRS2 PPFIBP1 ZBTB1 ARHGEF12 TTI1 ZNF318 RTF1 NOTCH2 PRAG1 NT5C3A LCP1 RPGR DGKH PACS1 RAD54L RAPH1 AEBP2 DCAF12 TCOF1 PURA RASA1 COPB1 ELOA PKM PRKCE FAM169A CEP44 GMPR2 NARS1 MSL1 LSM7 CAPN1 GNPNAT1 BHLHE40 APOB SUB1 CIC TYW5 IQCE ZNF280C ARHGAP28 EP400 VPS26B ZC3H4 POLR1A FNBP1 DSG2 STK4 UBE3A CHEK1 SMC1A MYLIP UIMC1 NBN ZHX1 GPATCH2 NIBAN2 SLC38A7 PRKDC TCEAL3 ZC3H7A FAM120C CTNNA1 PDAP1 ANXA2 NUSAP1 PDS5A LEMD3 OBI1 RBM10 MYSM1 PDXDC1 SURF2 RBMX PNP MSH2 ZBTB2 FIP1L1 VCL OGFR NONO RPL4 REPS1 MAP2K3 GIPC1 PKP4 RAVER1 NSUN2 SACK1D SEPTIN7 ARHGDIB NUP93 NUDC PRKAR2A MAF1 C1orf198 HSPA4 PPM1G TPX2 DEFB112 EXOC4 SMCO2 SHROOM3 ZBTB10 FRMD4A DVL1 ENO1 COQ2 SMG1 RB1 TTF1 STK3 HSPA9 APMAP OSBPL8 PPME1 ROCK1 WNK1 MET SSH2 ZC3H6 CNOT2 GMPS POP1 CNOT12 TASP1 MAP1B ATP2B1 FAM177A1 U2SURP SPAG5 TMEM201 EIF3A UBAP2 NSD2 BBX ARHGAP18 FAM91A1 TIGD2 CDK7 RASA3 AS3MT MAP4K4 SYT17 BRD1 UBXN7 SPAG9 DLGAP5 HOXC4 RAB8A SCAMP4 LIN9 ZEB2 LRIF1 MRE11 SETD1B ANXA7 RPS28 RPL31 DOCK1 SON MED1 SSBP3 YBX1 UPF1 LMNA TP53BP1 SRRM2 RGS14 MYH14 ARMC8 GRAMD2B FKBP4 PKP2 PLCH1 WDR12 BCL9 POGZ RAB32 AP1M1 SLFN5 INTS13 HNRNPD MGME1 LRRN3 VIM ERCC6L DNAH10 SACK1B ICE2 PHF20L1 MYO5B HSP90AB1 KDM5A PPRC1 TUT4 COBL TPD52 FXR2 CEP41 SAE1 TSTD2 DCP1A SAR1A CTNND1 MIS18BP1 GPS1 KMT2C BCL11A PLCL2 AKAP11 TJP2 SSBP2 ACIN1 PPP2CB CDK12 MIB1 GANAB WDR36 PALM2AKAP2 UTP3 MYBBP1A NFRKB CENPL MYOF PHRF1 GTSF1L GATA6 CIRBP SP110 CTIF ERF TMEM245 PAFAH1B2 PPL PRRC2A SNX12 LAMTOR1 DIAPH1 NAP1L4 LRRFIP1 SEPTIN6 EMD ABI1 TAGLN2 PRKCD BRPF1 ZNF395 AFF4 CDK13 RLIM ATF6B HECTD1 RYBP CCDC71L DST ZNF185 PHGDH FKBP5 PDZD8 KAT7 RBM15 PPIA CEP170B UBN2 COMT RPL11 CCDC50 NF1 PATJ RADIL LIG1 ABTB2 DLGAP4 DEPDC5 PSMC3 POLR2C USP42 CREBBP NAV3 RREB1 IRS2 HP1BP3 RAB10 NUP35 EEPD1 IRF2BP2 VDAC1 DPY19L2 EEF2 CLCN2 PIGB TMPO NDC80 TROAP TLN1 RPL18A SMARCA4

Column: MOL2-14-1185-s005.xlsx-Atypical_phosphosites-Gene_names
Genes (1091): FMNL2 MICAL3 APLP2 OSBPL11 LRCH4 PAPOLA WDR7 TJP1 UBXN1 RBL1 BCLAF1 TOP2A SH3KBP1 STK3 BICD2 HTRA4 NOLC1 MIER1 PHGDH UBP1 RPL18A EIF3B AS3MT NCOA1 GPATCH2L MYO18A SP100 ARSJ SECISBP2 PHAX AP1G2 SCNN1G POC5 ZC3HAV1L TANK PKP1 DAZAP1 MARVELD3 LUZP1 TROAP SMCO2 CWC15 PPP4R2 FAM13B FCHSD1 PALM2AKAP2 MBD1 NFRKB HNRNPK MFAP1 ODAD1 PATJ AHCTF1 SMG8 ATG16L1 ZBTB43 KIRREL1 TMEM245 TUT1 MORC2 ERAP2 LPIN1 NUP93 TPD52 HTR7 DSP PRPF31 WDR12 FMNL1 GPAM DEPDC5 NCAPD3 HIVEP1 RAN PRXL2A HMGA1 LNPEP AHSG LAMTOR5 ANXA1 TOE1 SEC16A NIBAN2 UPF3B VDAC3 PLOD3 PRDM10 HSPA4 LEO1 CCNI2 CC2D2B CAPN1 ANXA3 ZNF592 FAM3D ARFGEF1 ENO1 SPAG9 SH3D19 MMP2 SAE1 CD300E ARAP1 PLCL2 RETREG3 TIPIN DAP3 MGA PSPC1 BCL11A ATXN1L PHLDB1 ADPRHL1 SNX1 RPS28 OXR1 PSMA1 SSBP2 EPB41L2 CHD2 CARMIL1 CCDC71L ST3GAL3 IRF2BP2 CHEK1 BAZ1B CHTF18 TUBB2A TSC22D1 SAAL1 CDK13 MFSD6 CDC42EP3 EIF4G2 ANXA5 GRAMD2B CAMK2G CIZ1 RBM14 CGAS PLEKHA3 ERICH6B GTF3C1 TTN SETD1B SETD2 NCOR2 RBM10 RAB32 ARHGEF19 ATOSA YAF2 HEATR1 VPS18 TJP3 CDC5L FAM13A ZZEF1 MYBL1 KCTD21 STRN3 PPP1R12B DNAJC30 CLINT1 PKP4 S100A11 RAVER1 MEX3C CDK18 EPHA1 SYNPO2 ZC3H13 PALLD RAD50 UBXN7 TPD52L2 SSH2 RB1 RNF20 RAD9A DNAH5 PCLO WDHD1 SORT1 CRTC1 MYCBPAP SMARCAD1 PTRH1 NPDC1 BLTP3A FIP1L1 CCT3 IFT122 FANCI DNAH14 GNL1 DMXL1 INPP5B PHC2 SART1 YBX1 HSP90AB1 NT5E RPL11 ZRANB2 OSGIN2 RBM33 BCR PRKCA CCNH HSPA8 MTR ZC3H6 TRIO GTF3C2 SUPT6H GCLC RASA1 TP53BP1 HP1BP3 LRCH1 CTTN TMEM41B ACAT2 SOCS6 LRRFIP1 COQ2 DNTTIP2 VPS26B BAZ1A ACIN1 PCNP DNAH10 EIF3C GTPBP4 MTCL1 MTO1 IER5L FKBP4 ZFYVE19 ZNF609 UBA2 PLK2 EPB41 CPLANE1 HOXC4 SMG6 ESCO2 RBMX CEP170 ROCK1 NEUROD4 KDM5A CHD7 DCP1A BRCA1 TRPM7 HSP90AA1 RNF169 KNOP1 DPF2 EMD PPME1 DZIP3 BRD7 TP53BP2 DLGAP5 GMPR2 TCOF1 PHF6 RMI1 GMPS ANKIB1 MARK2 RPGR ZNF687 ZC3H15 ERC1 RAB11FIP4 CHMP2B SLC9A8 KMT2A CDH2 RPS13 SMARCA2 RADIL PKP2 PDLIM1 ING5 TGS1 C1orf198 CHD8 NCKAP5 SUB1 FGFR2 ANKS1A THUMPD1 AUNIP GCC2 RNF139 AP3B2 TBC1D4 ZC3H14 RACGAP1 PAK6 MRPS16 ANLN HNRNPD SLFN5 SHPRH ABI1 KRT18 CEP41 GIPC1 TRIM21 BSN CEP126 SPATS2L CABIN1 ZCRB1 DNAH17 PTPDC1 VDAC1 ZNF536 PELP1 PSMC5 PHB1 NELL2 ARHGEF4 LASP1 ARID4B CETN2 NPM1 DEF6 ATP5F1C NOP56 STEAP1 NUMA1 FNBP1L CCDC124 ATRX ABCC12 UBE3A HEXIM2 PPM1G SF3B2 LIN9 NBN RAD17 RGS14 ZNF841 UBE2T POGZ PLEKHA5 RMDN2 MICAL2 PKP3 PRPF40A HSPA9 PRRC2A SLC12A7 HSP90B1 CYP46A1 AATF MCM10 ZBTB38 IGFN1 CAPN2 KHSRP PRP4K UTP3 NAMPT PLCE1 AMH DISP2 EXOSC8 PITPNA PHF8 CREBBP ALB PPP2CB PLCH1 MAP2K3 CHD4 DUSP11 ZBTB21 CCDC110 NUCKS1 SPC24 ZNF503 DPY19L2 ANKRD30A NSD2 B4GALT7 PBRM1 PRPF6 NOL8 HECTD1 AAK1 SUPT5H PURA MAP4K4 FXR2 RABL6 AEBP2 ARMCX5 NSUN2 DNMBP FXR1 POLR1A FRS2 ALKBH5 SURF2 PDXDC1 CTDP1 SQSTM1 MED1 TMC8 NAV1 RALGPS2 KMT2D LRRN3 TANC2 SRSF3 TNFSF13B DOK7 PPFIA3 ESD UGT8 KAT5 TYW5 ACTR8 SAV1 CTNNA1 AP3B1 NAV3 PDAP1 FAT4 AKAP3 DCTN1 HERC1 BAP1 PRAG1 PRRC2B UBN2 TRRAP ADAM9 LSM14A TFPI WSCD1 DLGAP1 PNKP PSMC3 GANAB MDP1 OGFR MPHOSPH8 COPB1 OSBPL3 SNX12 EXOC1 PHLDB2 PHB2 TTI1 TTLL6 CCDC50 ZBTB10 MRE11 KIF21A CPT1A CCAR1 SSBP3 MACF1 AMOT FSCN3 ARMCX3 CDH1 KIF26B RAPGEF6 AFF4 YKT6 NACA AKAP11 VIM HEXIM1 ATP5ME ZC3H7A ATP2B1 NUFIP2 PCM1 RAB10 MYOF TAGLN2 SMC3 KIAA0319L MYLIP TXNIP XIAP PPP1R16A ZFYVE1 NDC80 ARMC8 GATA6 LAMTOR1 EEPD1 RIF1 TSLIG2 PDE1A TBC1D12 PTPN21 GLTP RNASEH2A RFWD3 PACS1 HNRNPUL1 DHCR7 SAP30BP PGRMC2 WWP2 RAB17 DOCK1 HYPK APMAP ARHGAP18 CEP162 RALY APOB SEMA3C NBEAL2 POU2F1 PML SCAMP4 RTL1 WDR44 ABRAXAS1 NRBP1 CEP164 LMNB1 ZNF763 ZFC3H1 RHEB PARP1 KAT7 CDH10 CTNND1 BRCA2 TAF11 SLK MARCKSL1 BRD8 LRBA DOCK8 FBXW9 FAM91A1 FKBP5 SYNRG TRIM3 FLG CDK7 MINK1 SMC1A ZNF407 ELOA PSMC3IP COPZ2 FOXJ2 CTDSPL2 INTS13 NUP35 EP400 ARFGEF2 RPS6 LEMD3 U2SURP PRKAA1 UCHL3 PRKCE NUP107 SP1 SLC38A7 CEP170B ERBIN RAB8A CDK1 MSH2 RAD54L ATRN NKAP SEMA6D ANKS4B MIS18BP1 MUC17 FARSA LRIF1 TPMT CKS1B ASPSCR1 CHD6 UBR4 IRAK4 PANO1 ARMC7 KLHL35 DRD2 MED20 RSF1 JMJD1C PRKDC ERCC6L MLPH IWS1 DVL1 LSM7 C6orf141 CDKN2AIP PPP4R4 SPAG5 ICE2 PPIA SSH3 IRS2 SERBP1 POLR3E PIK3R5 GRHL2 MAF1 TCEAL3 EEF1G VCL MARK4 SVIL C12orf43 ZHX1 ARHGAP28 SYTL1 SLC4A1AP ZC3H8 EIF2S1 BLTP3B AKR1C4 NBEAL1 XRN2 PIGB ARHGEF40 RLIM MGME1 SRSF1 KLHL12 TFAM ANXA7 ZNF280C KDM2A PHRF1 EPS8 GEMIN4 ZNF397 COBL ZNF24 CAAP1 SNX17 HELQ ARIH2 RAB8B DGKH WNK1 PAFAH1B2 TMX1 RREB1 EXPH5 IRS1 MDC1 LMNA MXRA5 OSBPL8 EPS8L2 LRRC70 SYPL1 ZNF318 DSG2 ZFR TTF1 LIPE CGN MET ARID1A CNN2 PPL KIF4A ABCC3 NKTR STK4 MAP2 TACSTD2 EEF2K NAV2 GNPNAT1 TIGAR GSTO1 NUP98 BHLHE40 SNX3 PHC3 NUDT17 FTSJ3 RNPS1 RANBP2 TRIP11 SIRT1 EIF4B RUVBL2 TUT4 CLCN2 CNKSR3 TNS2 NT5C3A CDKN1A ORC1 SRRM2 REV3L PCYT2 XRCC5 TASOR MAPK13 MAG PPRC1 CD8A IBTK DCAF12 TFG ELAVL1 BOD1L1 AP1S2 SON COMT ARHGAP21 FUNDC2 BRPF1 PDZD8 ILK TAF15 HUWE1 BLOC1S3 VDAC2 LMTK2 GTSF1L MAP1B LMO7 ANKEF1 ARHGAP5 KIF14 PSMA3 SRRM1 SMG1 KHDRBS2 PCMTD2 DDX55 ARFGAP2 TKT GAPVD1 PDPK1 TSTD2 ZC3H4 HTT SHANK3 PPP1R12A CDK12 ZNF284 CD80 HEATR4 SMARCA4 PNP PRG4 ATP6V0A1 RPL31 FAM131B DEFB112 TLK2 ITGA3 RABEP2 USP53 SYNJ2 TBCA ABCF3 RBL2 RBM15 SHROOM3 RPL4 DOCK6 ERF ZC3H18 AMN1 DST OBSCN ZNF45 SPEN ACTBL2 CENPT USP5 CALCOCO1 LIG1 ANKRD34B ALPK2 MYO9A KMT2C CENPL PRRC2C OSMR EFR3A TAF6 PEG3 DCAF12L2 PLAGL1 ABLIM1 MYO5B ATXN7L1 IMMT UACA EHMT2 PREPL NIFK CFAP69 DLGAP4 RYR2 PGRMC1 ARHGEF2 TAS2R8 PLEC TOPBP1 IQCE RB1CC1 PPP1R12C DNAJB7 UTP14A CLOCK ZNF792 RTF1 DDX1 MAGED2 CUX1 RBM12B FHOD1 USP54 ARHGDIB MIB1 ARAF NXNL2 LCP1 COL7A1 DHX9 PWWP2B TPX2 CACTIN CEP44 AHNAK GAPDH FAM177A1 EEF1D NSMCE3 RFX5 LARP1 PLAUR USP42 PRPF38B MSL1 HK2 UBAP2 MEN1 NUDC PPFIBP1 YWHAZ CTIF EHBP1L1 CLASP2 PRKAR2A PDCD5 RAPH1 B9D1 MCUB SMARCAL1 HNRNPU AARS1 CDC42BPB UQCRC1 MCM2 FAM120C PKM ZNF184 HSPA5 TMEM181 SPTBN1 CPD FAM169A CNOT2 ATF6B MSN REPS1 TCF20 MUC4 ZBTB2 ENAH CC2D1B CNOT12 RTL9 GTPBP1 RP1 MCM3 NARS1 LRRC9 MISP PDLIM5 MYH14 THRAP3 TBC1D23 SQOR GPS1 PNCK WAPL NRXN3 HDAC7 C1orf141 USP37 PDS5A CIC RSBN1L OPTN BBX SPAG17 DDX59 KIFAP3 SHANK2 PRPF8 SH3BP2 TLK1 E2F7 PHF20L1 PPFIA1 AQR NF1 ANKRD12 PLEKHA2 MYSM1 RYBP LURAP1 SAR1A PTPRK DIAPH1 RAI1 CILK1 TFPT TMCO5A ZMYM4 POLR2C GPNMB KRT19 HNF1B LOXL2 TONSL CLASP1 WDR36 RPGRIP1 SYT17 EXOC4 DUSP12 COPZ1 SUN2 MEF2C RAPGEF2 GPATCH2 FLNB ABTB2 POMP CCDC43 SACK1B POP1 DDX18 ZNF282 CCNC ANAPC1 HMMR TIGD2 SNX2 NUFIP1 TJP2 TICRR EEF2 MAPK3 SH3PXD2A ZBTB25 FNBP1 DOCK7 FRMD4A NUP155 NUSAP1 PRKCD HASPIN MYH9 RASA3 SP110 ARHGEF12 MAPK1 SERPINF1 NAP1L4 TLN1 KRT8 ICE1 MOV10L1 ZMYM3 CCDC9B ZNF185 ZNF326 CDK9 TMEM201 MYBBP1A RECQL5 KIF23 AFAP1 CAST DAPK3 PAICS TPR APC2 UIMC1 CALCOCO2 KANSL2 PWP2 LSM8 UPF1 SACK1D NHSL3 AP1M1 SYCP2 FAM120A WDR3 KDM4B AFDN UBR5 NOTCH2 ANK3 PKD1L3 ZC3HAV1 BCL9 PAK4 CHAF1B TASP1 KRT13 ZNF8 ANXA2 TNIK NONO DNAJC5 APOH GIT1 KRT7 KCNH8 C22orf15 TDRD15 TACC1 CDCA3 IFT56 PJA1 ZEB2 SF3B1 TRA2B ST7L RASAL2 GPRC5A GBF1 CIRBP TIMM44 ZNF395 ACSS2 OBI1 THEM6 CARD11 SF3B5 SMC5 FMR1 IFT74 KIF1A NUP210 PIK3CD GDPD3 SACK1H EIF3A ARL6IP4 BRD1 DOP1A EIF2A DAXX TMPO ZBTB1

Column: MOL2-14-1185-s007.xlsx-Sheet1-Table_S3_Enrichment_of_predicted_kinases_by_NetworKIN_related_to_Fig_2
Caption: enriched for predicted ATM substrates (P‐values 7*10−5 and 7*10−6, respectively, Fig. 1D and Table **S3**)  Table S3. Kinase prediction enrichment table  Click here for additional data file
Genes (63): ROCK2 NEK1 CDK4 JAK2 PRKCB PRKAA2 PRKAA1 RPS6KA1 STK26 MAP2K5 GRK1 MAP2K6 EIF2AK2 STK3 GRK6 PAK3 TNIK STK10 TLK2 STK11 PAK6 MAP2K3 MST1 HIPK2 CDK7 CLK1 PAK2 MAPK1 CDC42BPG NEK2 NEK4 MAPK13 GRK2 NLK PAK1 MAP4K4 MAPK11 TTK MINK1 PRKCG GRK3 ATM PRKCA CDK5 MAPK3 CAMK2B CAMK2A PAK4 MAPK9 ROCK1 ATR DAPK3 DAPK1 CDK1 CDK2 CAMK4 GRK4 CDK6 MOK PKD1 TLK1 GRK5 PRKDC
